Paper: PMC6258668
Gene lists read by software from the paper's tables and supplementary files (Rummagene). Names were converted to human gene symbols, whatever the organism studied; row order is not kept.

Column: 41598_2018_Article_35603.nxml--Gene
Caption: Autoimmune diseases often have overlapping aetiological and genetic backgrounds3**6**  Probes which are differentially methylated in RA, SLE and MSCD1CNID1TNFSF10SKIDA1DHRS12ITPK1IRF8ACSF3TNFRSF13CPARVG
Genes (5): TNFSF10 IRF8 DHRS12 SKIDA1 PARVG
